Gene lists read by software from the paper's tables and supplementary files (Rummagene). Names were converted to human gene symbols, whatever the organism studied; row order is not kept.

Genes (5): ING1, ING2, ING3, ING4, ING5
Column: v1.xml-TABLE_1-Gene; v1.xml-TABLE_2-Gene

Paper: PMC2872195
